Paper: PMC4373437
Source: Rummagene, which extracts columns of genes from supplementary tables. Genes are given as human symbols even where the study used another organism, and not in the table's order.

Column: jcmm0015-2684-SD1.pdf-0-Gene_Name
Caption: PCR primers for human adipogenic and osteogenic specific genesTable S2 PCR primers for human genes of Ca2+ signals and transportersTable S3 PCR primers for human specific genes related to cADP riboseTable S4 siRNA sequences of TRPM2 (NM_003307)Table S5 Flow cytometry mark results -- human bone marrow MSCsFig. S1 Ca2+ signaling pathways in human MSCs.(A) The IP3Rs blocker 2-APB suppressed spontaneousCa2+i oscillations (n = 27). (B) SERCAsinhibitor CPA abolished Ca2+i oscillations (n =27). (C) RyRs blocker showed no significant effect onCa2+i oscillations (n = 24). (D)LaCl3, a SOC entry blocker blocked Ca2+ioscillations (n = 25). (E) RT-PCR results showsignificant mRNAs for IP3R1-3, SERCA1-3, PMCA1-3, NCX1, NCX3 andNCX4, but not for RyRs. (F) Messenger RNAs for RyR1-3 weredetectable human SH-SY5Y neuroblastoma cells (H), but not in humanMSCs (S) using three primers of RyRs in (E). IP3R: IP3receptor; SERCA: sarco/endoplasmic reticulumCa2+-ATPase; PMCA: plasma membraneCa2+-ATPase. NCX: Na+-Ca2+ exchanger; RyR: ryanodine receptor; H: total RNA extracted from human SH-SY5Y neuroblastoma cells; S: human MSCs.Fig. S2 Effects of cADP ribose on adipogenesis in humanMSCs. (A) Images showing adipogenic differentiation of humanMSCs at induction cycle 1, 2 and 3. cADP ribose showed nosignificant effect on adipogenesis in human MSCs. Similar resultswere obtained in a total of three experiments. (B) Nodifference was found in PPAR-γ protein expression in thedifferentiated adipocytes (day 9) with and without the treatment of50 μM cADPR (C) No spontaneous Ca2+ioscillations were observed during adipogenesis on day 1, day 4 andday 9. cADP ribose did not initiate Ca2+i transient orCa2+i oscillations in these cells (n = 32 for each).Fig. S3 Effects of cADP ribose on osteogenesis in humanMSCs. (A) Images showing the osteogenesis on day 10, day 15and day 20 by Alizarin red S staining. cADP ribose had nosignificant effect on osteogenesis in human MSCs. Similar resultswere obtained in a total of three experiments. (B) Nodifference was found in osteocalcin protein expression in thedifferentiated osteocytes (day 18) with and without the treatmentof 50 μM cADPR (C) No spontaneousCa2+i oscillations were observed duringosteogenesis on day 1, day 9 and day 18. Cyclic ADP ribose did notinitiate Ca2+i transient orCa2+i oscillations in these cells (n = 32 for each)
Genes (15): ATP2A1 ATP2A2 ATP2A3 ATP2B1 ATP2B2 ATP2B3 ATP2B4 ITPR1 ITPR2 ITPR3 RYR2 RYR3 SLC8A1 SLC8A2 SLC8A3
